Gene lists read by software from the paper's tables and supplementary files (Rummagene). Names were converted to human gene symbols, whatever the organism studied; row order is not kept.

Genes (14): AKT1, BRAF, CDKN2A, EGFR, ERBB2, HRAS, KRAS, MAPK1, NFKB1, PIK3CA, PTEN, RB1, STAT3, STAT4
Column: 10911_2023_9539_MOESM1_ESM.pdf-0-Unnamed_0
Caption: We first assessed the effects of the allosteric SHP2 inhibitor SHP099 [**1**]  Additional file 1: Figure S1. Mutation profiles and baseline phosphorylation of S6, AKT and ERK1/2 kinases in a panel of breast cancer cell lines. A Table depicting the mutation status of a panel of breast cancer cell lines for the indicated oncogenes and tumor suppressors, inferred from the DepMap (https://depmap.org/portal/) and COSMIC (https://cancer.sanger.ac.uk/cosmic) databases. Blank spaces indicate no referenced mutations or genetic alterations. B Western blots showing p-S6 (S235/236), p-AKT (S473) and pERK1/2 (T202/Y204) across the panel of indicated breast cancer cell lines. 40 µg of proteins were loaded and total ERK2 and Vinculin were used as loading control. C Quantification (using FIJI) of p-AKT (S473) and pERK1/2 (T202/Y204). Cell lines were ranked in a descending order, based on their abundance for the indicated phospho-site

Paper: PMC10256672
